Paper: PMC11545041
Source: Rummagene, which extracts columns of genes from supplementary tables. Genes are given as human symbols even where the study used another organism, and not in the table's order.

Column: animals-14-03125.nxml-Table_4-mRNA
Genes (6): LRRTM3, ADCY2, OPTN, CITED1, WNT2, S100A1
